Paper: PMC8610957
Gene lists read by software from the paper's tables and supplementary files (Rummagene). Names were converted to human gene symbols, whatever the organism studied; row order is not kept.

Column: 40620_2021_Article_1048.nxml--Gene
Caption: L. Vanvitelli were studied by Nephroplex. This group of individuals included 107 probands and 1**2**  List of non-cystic individuals, with clinical and genetic informationBBS12BBS9BBS2BBS4TTC8BBS10bbs4no mutCOL4A5COL4A3COL4A4SLC2A2SLC12A3CLCNKBSLC5A2SLC34A1EHHADHATP6V0A4SLC7A9AVPR2
Genes (18): AVPR2, SLC2A2, CLCNKB, BBS9, SLC12A3, COL4A3, ATP6V0A4, BBS12, BBS4, TTC8, EHHADH, COL4A5, SLC5A2, BBS2, SLC7A9, SLC34A1, COL4A4, BBS10

Column: 40620_2021_1048_MOESM2_ESM.docx-0-GENE
Caption: Supplementary file2 (DOCX 1389 KB)
Genes (36): AVPR2, BBS4, BBS2, AHI1, BBS10, ARL13B, CEP290, BSND, BBS1, COL4A4, CNNM2, BBS9, CEP164, CTNS, CLCNKA, CUL3, CD2AP, COL4A3, ATP6V0A4, CLDN16, COL4A5, CA2, CEP41, AQP2, BBS12, CLDN19, AVP, BBS5, ARL6, CLCN5, BBS7, ACTN4, CLCNKB, APOL1, APOA1, ATP6V1B1

Column: 40620_2021_1048_MOESM2_ESM.docx-0-GENE_1
Caption: Supplementary file2 (DOCX 1389 KB)
Genes (37): DGKE, NR3C2, OFD1, EGF, HPRT1, KLHL3, INF2, NEK8, PHEX, GATA3, IQCB1, LAMB2, GLIS2, FXYD2, OCRL, CYP21A2, MUC1, NPHP4, EHHADH, MKKS, NR3C1, PKD2, KCNJ5, FAN1, KCNJ1, FGF23, NPHP3, INPP5E, FN1, CYP17A1, PKD1, NPHS2, MKS1, NPHS1, INVS, GLA, NPHP1

Column: 40620_2021_1048_MOESM2_ESM.docx-0-GENE_2
Caption: Supplementary file2 (DOCX 1389 KB)
Genes (36): SLC22A12, SLC26A4, TMEM237, SLC26A6, UMOD, SLC12A1, SCNN1G, VHL, ZNF423, TTC8, SLC2A9, WNK4, SLC7A9, SCNN1B, TSC1, TRIM32, SLC3A1, SLC4A4, SLC5A2, SLC2A2, SLC34A1, SLC4A1, REN, TMEM216, TRPV6, PTPRO, TSC2, WNK1, SDCCAG8, PKHD1, SOX17, XPNPEP3, UPK3A, NHERF1, TRPC6, SLC22A3
